Source: Rummagene, which extracts columns of genes from supplementary tables. Genes are given as human symbols even where the study used another organism, and not in the table's order.

Genes (23): GAPDH, TCN1, TLR8, CD2, IRF3, IFIT3, TLR2, TGFB2, TAP1, TLR9, C4A, SAA2, IFIT1, GBP1, VEGFA, IFIT2, TLR5, OAS1, OAS2, ISG20, IRF7, TLR3, ISG15
Column: 1471-2164-12-398-S1.DOC-0-Gene_name
Caption: with an ABI PRISM 7500 cycler (Applied Biosystems, Foster City, CA). Total lung RNA (**1**)  Additional file 1Primers used for qRT-PCR validation  Click here for file

Genes (22): TGFB2, EXOSC10, LTF, CCL26, IDO1, TGM1, TLR3, WIF1, CD274, C8A, COX8C, LAG3, PPARD, TNFSF18, TCN1, CR2, CNGA1, VEGFA, FCN1, ISG20, MMP13, STEAP4
Column: 1471-2164-12-398-S2.DOC-0-Gene_symbol
Caption: acute and recovery phases were respectively identified to be differentially expressed (Fold change ≥ **2**)  Additional file 2The overlapping DE genes on PID 3 and 7  Click here for file

Genes (22): C6, TLR7, CLEC5A, ISG20, LCP2, S100A16, TLR5, CD274, LAG3, CCL8, LECT2, CCL26, SELE, S100A2, TNFSF18, IL13, SPP1, TGFB2, TLR3, S1PR3, IL2RA, MMP25
Column: 1471-2164-12-398.nxml--Gene_symbol
Caption: due to the different nature of the procedures (Table 4). What's more, qRT-PCR of 1**5**  A validation of Toll-like receptors and IFN-stimulated genes by qRT-PCRTLR2TLR3TLR8TLR9IRF3IRF7Mx1ISG15ISG20ISG54ISG56ISG60GBP1OASLOAS2

Genes (14): IRF7, GBP1, ISG15, IFIT1, IFIT3, OAS2, TLR9, IRF3, ISG20, TLR8, TLR2, OASL, TLR3, IFIT2
Column: 1471-2164-12-398.nxml--Gene

Genes (207): MS4A6A, USP18, GBP1, GJA5, ANGPTL2, IYD, STEAP4, TNC, LYPD3, COL27A1, NPY, IRF7, CYP1B1, MS4A7, AQP9, CXCR6, GREB1, TLR3, NKD1, ICOS, DUOX2, SLC7A9, PCDH18, ARHGEF9, FCN1, NFE2, TLR2, MAP3K5, CD86, GBP2, GJB1, MAPK14, SERPINE1, TLCD4, SLAMF1, PTPRN, SHCBP1, PIGA, EGFLAM, RGS2, TIMP2, APOD, FGF1, MMP13, MMP1, GBP4, MX1, PPARD, IGSF21, IFIT2, LTF, CAP2, ISG20, DNM3, CLDN11, SERPING1, IGFBP2, IL12A, CXCL10, FGF18, CD8A, MEP1A, SEC14L2, OASL, CHRM2, RBP1, PTPRC, SHH, KEL, HMCN1, ABCA1, EXOSC10, RETN, CCL26, PLIN2, ZNF536, CCR10, VEGFA, VTN, C8A, TLR9, CLNK, WIF1, FLRT3, DMBT1, CYP26A1, MAP2K4, RTKN2, RIPPLY3, CR2, SELL, RPGRIP1, TLR8, ITGB1BP2, LVRN, MCAM, CTLA4, GSR, LPL, FASN, ARHGAP15, CCL28, CACNA1B, FNDC1, GRIK1, GLUL, COL21A1, CNGA1, TAP1, SAA2, CD163, RNASE6, EDN3, GRIA4, SELE, ACTA2, HSPA1A, IL1RAPL2, FCGR2B, ZDHHC2, CST7, PRIMA1, SLC17A3, SMPX, CAMP, MS4A8, IFIT1, CENPF, MED23, PDCD1, PHACTR1, LAMA1, S100A2, CD14, OCLN, MMP3, FGA, NPHP1, LAG3, MED7, CYP4F2, LY6D, IFIT3, IDO1, SLCO4C1, TNFSF18, MYH2, CTSL, APOBEC3A, FOXRED2, MS4A4A, TAF9B, CILP, MBL2, PRTG, CRABP1, COL4A3, STAT1, AOC1, SLC47A1, IFIH1, F2, SPP1, TIMP1, MACF1, CD2, CD274, CACNB2, FADS3, IRF3, LGR5, CD79A, SNX10, CLDN3, TF, GDF15, OAS2, CCNB1, FAS, IL1R2, NES, SOD3, GSTA2, IFITM1, MYC, PGF, GFPT2, IFI44, TGFB2, A2M, GZMB, CCR5, FN1, ADGRG2, C4A, CD3E, LEPR, GAD2, KCNT2, SERPINA3, PDGFD, ALB, TGM1, CD5, MS4A10, CXCL9, SLC35A2
Column: 1471-2164-12-398-S3.XLS-PID_3-GeneSymbol
Caption: that of the control group. After quantile normalization and statistical analyses, a total of 5**3**  Additional file 3The complete microarray dataset of DE genes on PID 3 and 7 with functional annotations and expression level changes  Click here for file

Genes (154): TNNC2, EEF2, TCP11L2, CCL26, SLC7A10, STX16, CLXN, SELE, MMP7, WDR76, ADGRL4, EPAS1, C9, ABCC8, RGS4, SLC1A4, CDH1, SNCA, CLEC5A, HYAL2, COL11A1, BCL11B, SH3BGRL2, ME1, TOR3A, LCP2, CHGA, MTMR11, PTPRC, TPM1, C8A, GCNT3, RETN, RASSF6, INSIG1, LAG3, S100A2, CHADL, TMEM225, ATP1A1, ATP5F1B, XPNPEP2, IL2RA, DIRAS3, GNAS, CR2, SERPINC1, CTNND1, CCL8, SLC5A1, ARG1, A1CF, TCF4, C6, RHCG, MIA3, SULT2A1, SLC22A10, RGS22, TNFRSF8, PPARD, SEMG2, TNNI3, ANKRD26, IGFBP1, TLR5, TLR3, FCN1, SAA2, SPP1, AK5, PSMD4, ABCG2, ATP6AP2, RXRG, IL17D, ITPK1, TPST1, MMP14, TLR7, ALOX12, PRKCB, CC2D2A, TNMD, RCAN1, PRELID3A, PRKG1, AMBN, KLF3, KLF4, DCN, TNFSF18, LECT2, ZPBP, STEAP4, CHTF8, ZKSCAN8, MMP13, FABP1, STC1, ANGPTL3, OCIAD2, ISG20, S1PR3, TAC3, LTF, ELOVL6, SDSL, CTDNEP1, TIMP3, INPP5K, ZZEF1, VEGFA, AKR1C1, NR4A3, SPINK4, PRF1, MMP25, PNPLA3, SGK3, PPIA, TDRD6, CDK7, EXOSC10, FABP2, STEAP1, EPS15L1, S100A16, UPK2, C1D, SSTR2, IL13, GAD1, CCN2, COL9A1, TRIM69, TGM1, PIP5K1A, NFE2, COX8C, WDFY3, MT1A, TREM1, TTLL4, CYP1A1, CD274, NDRG2, CNGA1, METAP1D, TFAP4, F2R, SHC3, MYOZ1, TGFB2
Column: 1471-2164-12-398-S3.XLS-PID_7-GeneSymbol

Paper: PMC3169531
